Source: Rummagene, which extracts columns of genes from supplementary tables. Genes are given as human symbols even where the study used another organism, and not in the table's order.

Genes (38): ANKH, ARHGAP1, ASPH, ASXL2, CAMK1G, CKAP5, COL1A1, CRTAP, CUL7, DBP, DIO2, DMWD, E2F7, ERCC2, ERLIN1, FGD1, FOXC2, FZD1, GSR, GSTM1, HMGA2, HSD11B1, IBSP, KPNA4, LRP5, MRPL2, MT-ND2, PDE7B, PRR16, PTPRD, RARG, RERE, RUNX2, SIX5, SOST, SOX4, SP1, SPP1
Column: pone.0045142.pdf-1-Symbol

Genes (17): CTNNB1, FAM3C, FBXL17, FGF14, FGFR2, IFNAR2, ITIH5, JAG1, NHS, PLCL1, PTN, PTPRM, RAPGEF4, SERPINE2, SFRP4, SMAD1, TBC1D1
Column: pone.0045142.pdf-2-Symbol

Genes (27): ALPL, COL1A1, CSF1, CYP2R1, EFNB2, EGFR, FGFR1, FOXC1, FOXC2, FST, FSTL3, IBSP, IGF2, IGFBP2, IGFBP4, IGFBP5, IL6ST, INHA, PDGFA, PTGS2, PTH1R, RUNX2, SPP1, TGFB1, VDR, VEGFA, VEGFB
Column: pone.0045142.pdf-3-Symbol

Genes (41): ARHGAP29, CCNA2, CCNB2, CCND1, CCND2, CCNE2, CCNF, CDC25A, CDC25B, CDC25C, CDK2, CDKN1A, CDKN2A, FSTL3, HELLS, HMMR, IGF2, IL7, POLD1, POLE2, POLH, POLK, POLQ, PSG1, PSG2, PSG3, PSG4, PSG6, PSG7, PTN, RUNX2, SOD2, SPP1, TGFB1, TGFB2, THBS1, TNFRSF11B, TNFSF10, TNFSF11, VEGFA, VEGFB
Column: pone.0045142.pdf-4-Symbol

Paper: PMC3454401
